Source: Rummagene, which extracts columns of genes from supplementary tables. Genes are given as human symbols even where the study used another organism, and not in the table's order.

Genes (286): AAK1, ABCG4, ACVR2B, ADAM12, ADAMTS19, ADCY2, AFF3, AGFG2, AGPAT3, AGR2, AJAP1, ALOX15B, ANK1, ANKH, ANKRD34A, AP5S1, ARHGAP26, ARHGAP42, ARHGEF17, ARHGEF9, ARL4A, ASCC2, ASIC1, ASTN1, ATP6V0E2, ATRN, BCL2L11, BCOR, BDH1, BMPER, BNC2, BPTF, BRINP2, BRWD1, C5orf24, CACNA1A, CACNA1C, CACNA2D2, CALCOCO1, CALM1, CAPN6, CCDC32, CCDC97, CD99L2, CHD7, CHIC1, CHRDL1, COL4A3, CORO6, CPLX3, CRTC1, CSMD2, CSNK1A1, CSNK1A1L, CTSE, CYB5B, DAAM1, DCX, DGKG, DHDDS, DLG1, DLG3, DMD, DNAJC15, DTX1, EDA2R, EHD3, ELFN2, ELOVL5, ELOVL7, ENC1, ENPP5, EOGT, EPAS1, EPHA7, ERC1, ERP27, EZH1, FAF2, FAT3, FBXL14, FGFRL1, FIBIN, FIGN, FLNC, FNBP1, FOXG1, FOXN3, FZD4, FZD5, GABBR2, GABRB3, GALNT13, GATAD2B, GCN1, GFRA2, GJB7, GLIS3, GLYR1, GNAZ, GOLGA6B, GOLGA8A, GOLGA8B, GPRC5B, GREM2, GRHL3, GRID1, HABP4, HDAC8, HIPK2, HLF, HOXC4, HOXC9, HPCA, HS6ST3, HSPA4L, HTR2C, HTR5A, ICA1L, IFNLR1, IGF1R, IGF2BP2, IL2RA, IP6K1, IPO5, IPO9, IQCK, IRAG1, IRX6, ITGA11, ITGAM, ITPRID2, KCNIP3, KIF20A, KIF24, KIF5A, KLF12, KLHL6, KMT2A, KPNA1, LDB3, LDHAL6A, LHFPL3, LIMD1, LMO3, LMX1B, LRRC7, LRRTM2, LRTM2, LSM14A, MAF, MAGEE2, MAN1C1, MAP4K3, MAP7D1, MARCHF4, MBD2, MDGA1, MECP2, MEGF8, MIGA1, MNT, MPEG1, MRPS27, MUC4, MYCL, MYLK4, MYOZ3, NCAM1, NCAN, NCK2, NGFR, NKIRAS2, NLGN3, NMNAT2, NR2C2, NRXN3, NTNG2, NUFIP2, OLR1, OSBPL10, P3H2, PAFAH1B1, PALM2AKAP2, PARM1, PAX2, PAX4, PAX8, PBX3, PDE10A, PDLIM2, PHACTR2, PKLR, PLCXD3, PLEKHG3, PLP1, PLXNA1, PMPCB, PPP1R16B, PPP1R9A, PRKN, PROK2, PRR12, PTCHD1, PTGFR, PURA, RARA, RGS5, RIC8B, RNF144B, RSPO1, SACK1C, SAMD12, SCAMP1, SEMA5B, SEMA6A, SEPTIN6, SETD7, SH3RF3, SH3TC2, SHANK2, SHROOM3, SIN3A, SIRPA, SIX3, SLC31A1, SLC4A4, SLC6A14, SLC7A1, SLC7A8, SLC8A3, SLITRK3, SNX19, SOX12, SP1, SPARC, SPIRE2, SPRY3, SRF, SRGAP2, ST8SIA5, STAT6, STXBP5L, SV2A, SYT17, TDP1, TEAD1, TEAD3, TET2, TFAP2B, TFPI, THNSL1, THSD7B, TIMP3, TKFC, TLN2, TLX1, TMEM130, TMEM170B, TMPRSS11A, TNS1, TNS4, TRIM67, TRIOBP, TTI1, TTLL13, TUB, UNK, USP37, USP51, VAPB, VNN1, VSNL1, WDR33, XRCC1, ZBTB4, ZFHX3, ZFX, ZFY, ZKSCAN1, ZMIZ1, ZNF449, ZNF618, ZNRF3, ZRANB1, ZSWIM1
Column: mmc1.xlsx-TargetScan-Unnamed_19
Caption: results of the all target genes according to of each miRNA are given in **Table S1**  Table S1SARS-CoV-2 miRNA targets according to miRDB, TargetScan and miRanda analysis

Genes (159): AAK1, ABHD13, ABI2, ADAMTS9, ADH6, AGPAT4, AKT1, ALDH18A1, ALPK3, ANK2, ANKIB1, AP1S1, APPBP2, ARPC4, ASTN1, ATG14, ATP1B4, BIN3, BRSK2, BTBD7, BTNL3, CACHD1, CACUL1, CAPN6, CCDC6, CCL22, CCL3, CDC23, CGNL1, CHRDL1, CITED4, CLDND1, CLOCK, CMIP, CNTN2, CTSC, CUL3, CYLD, DCAF11, DCX, DNAJA2, DPF2, DRC4, ELF3, EP300, EPS8L3, ESRRG, ETNK2, FAM133B, FAM168B, FAM222A, FBXO41, FUBP3, FUT9, GAB2, GNAT1, GNPNAT1, GPR61, GPR63, GRHL2, HECW1, HEG1, HHAT, HIF1AN, HMGA2, HMGXB4, HOXA1, HOXC8, IGF2R, IL7, INTS6L, KLHDC7A, KLHL26, LRRC20, LRRC3, LYVE1, MAL, MAML3, MBD2, MBOAT1, MEP1A, MFHAS1, MITF, MLLT10, MLLT6, MTF1, MTMR12, MYADM, NAA30, NCAM1, NCSTN, NECTIN4, NLK, NRCAM, OTUD3, PAX8, PBOV1, PCGF3, PDE1B, PDE4D, PHACTR4, PIK3C2B, PLXDC1, PLXNA2, PLXNA4, PNKD, POLDIP2, PPFIBP1, PURB, RAB5B, RELCH, RGS7BP, RIMS3, RNF41, RXRA, SBF2, SERTAD2, SLC16A14, SLC17A7, SLC27A4, SLC4A4, SLC5A6, SMARCAD1, SMC1A, SNPH, SOCS3, SPARC, SPATA2, ST3GAL2, SYN1, SYNGAP1, SYNJ2BP, SYPL2, SYT6, TAB3, TARDBP, TBKBP1, TCF4, TENM1, TLR5, TNS1, TSHZ3, USB1, VXN, WASHC4, WIPF2, WNT10B, XKRX, YTHDC1, ZBTB39, ZFHX4, ZFYVE16, ZIC5, ZKSCAN2, ZNF362, ZNF506, ZNF609, ZNF629, ZNF792
Column: mmc1.xlsx-TargetScan-Unnamed_20
Caption: results of the all target genes according to of each miRNA are given in **Table S1**  Table S1SARS-CoV-2 miRNA targets according to miRDB, TargetScan and miRanda analysis

Genes (191): ABCC9, ABHD2, ADAM11, ADAMTS14, ADAMTS5, ADAMTSL3, ADAT2, AFF1, AFF4, AGO1, AHCYL2, AJUBA, AKAP5, AKIRIN1, ALDH5A1, ALG9, ALKBH1, AMBRA1, API5, ARHGAP5, ARL11, ARL2BP, ARPP19, ARSK, ATAD2B, ATP11A, ATXN7L1, BCAT1, BMF, BMPR2, BRD4, C1orf56, C2orf68, CACNA2D2, CALM1, CCDC43, CCDC82, CDC14A, CDC40, CDKL2, CLCA2, CLMB, CNOT2, COIL, CPEB3, CRKL, CYB5B, DAGLA, DCAF10, DIAPH2, DIS3, DSTYK, EAF1, ENAH, EPB41L4B, EPHA7, FAIM, FAM43B, FBXO41, FBXO9, FMN2, FREM2, FXR1, GGT6, GIT2, GJC1, GOLPH3L, GOT1, GPD1L, GPNMB, GRSF1, HAPSTR1, HDAC4, HECTD1, HNRNPA3, ICAM1, IGF2BP3, KCNJ13, KDM2A, KHDRBS1, KIRREL2, KLF4, KLHL20, KLHL24, LCLAT1, LIFR, LMO4, LRP2BP, LRRTM4, LYRM2, MAEA, MAP3K2, MBNL1, MCL1, ME1, MIA3, MPI, MS4A14, MTA2, NCBP3, NCOA3, NDFIP1, NICN1, NLGN4X, NNT, NPTX1, NSUN7, NTPCR, NUFIP2, NUP50, OMD, ONECUT2, PALM2AKAP2, PARD6B, PCDH7, PDLIM2, PGM5, PHF20L1, PHF21A, PHLDB1, PIGG, PKNOX1, PLOD2, PMEPA1, PPFIBP1, PPP2R2C, PPP2R3A, PPT1, PRDX3, PRRX1, PTCHD1, PTPN11, PTPRE, PWP1, RAP2C, RBBP5, RHOA, RIMKLB, ROGDI, RP1L1, RPRD1A, SAMD12, SCARB2, SFRP4, SGK3, SHROOM3, SLC25A25, SLC5A12, SLITRK2, SMARCC1, SNX21, SOX11, SPTSSA, SSH2, STAU1, STIM2, STK3, STK38L, SULF1, SYT11, TBC1D19, TCF7, TENT5D, TGS1, TMEM260, TMPRSS4, TNPO2, TNRC6A, TOP1, TRAF3, TSC22D3, UBAP1, UBE2W, VCL, WHAMM, WWC3, XBP1, XIAP, XK, XKR5, XPO1, ZBTB1, ZMIZ1, ZNF385C, ZNF398, ZNF438, ZNF618, ZNF646, ZNF740, ZSWIM5, ZSWIM7
Column: mmc1.xlsx-TargetScan-Unnamed_21
Caption: results of the all target genes according to of each miRNA are given in **Table S1**  Table S1SARS-CoV-2 miRNA targets according to miRDB, TargetScan and miRanda analysis

Genes (111): ACVR2A, ADPGK, AK5, ALS2, AMER2, ANKS3, ARHGEF12, B4GALT5, BTRC, CCND2, CELSR2, CEP63, CHODL, CLIC5, CREBZF, CUX2, CWC15, DBF4, DNAJC11, DNAJC18, E2F3, EEA1, EIF2S2, EIF4E, EIF4EBP2, EML5, ENOX2, ENPP6, ERBB4, ERMP1, FAF2, FRMD6, FZD4, GAS7, GATAD2A, HACE1, HIF1AN, HK2, INSR, KANSL3, KCNA1, KCTD21, KDM5C, KLHL14, LARP1, LEF1, LHX4, LPP, LRP6, MEF2C, MEOX2, MOB1B, MYO9B, NEXMIF, NR2C2, NR2F1, NYNRIN, OSBP, PEAK1, PHC3, PHF20L1, PHLDA1, PI4KB, PIK3C2B, PLAGL2, PLP1, POGZ, PPM1L, PPP1CB, PPP1R3A, PPP1R3B, PPP1R3C, PTPN11, PURB, QTMAN, RAB11FIP1, RBM46, RIMS4, RNF144B, RNF24, RPS6KA3, SALL2, SENP3, SERTAD2, SLC25A43, SLC2A1, SLITRK5, SPATA18, SPOPL, SRSF1, SSR1, STX16, STXBP4, SUZ12, SYNC, SYT7, TATDN2, THRSP, TMCC1, TMEM132E, TMEM135, TMEM184B, TPRG1, TRIM68, TUSC2, VGLL3, YAP1, ZDHHC23, ZFAND5, ZNF618, ZNFX1
Column: mmc1.xlsx-TargetScan-Unnamed_22
Caption: results of the all target genes according to of each miRNA are given in **Table S1**  Table S1SARS-CoV-2 miRNA targets according to miRDB, TargetScan and miRanda analysis

Genes (6): ARK2C, HNRNPA3, LMO7, NFIB, PRRC2B, TMEM184A
Column: mmc1.xlsx-TargetScan-Unnamed_23
Caption: results of the all target genes according to of each miRNA are given in **Table S1**  Table S1SARS-CoV-2 miRNA targets according to miRDB, TargetScan and miRanda analysis

Genes (137): AAK1, ABHD14B, ADCY7, AK2, ALPK3, ANTXR2, APC, API5, ARHGEF9, BASP1, BCLAF1, CALCR, CARF, CAST, CCPG1, CD40, CDC23, CKS2, CNOT6, CNOT6L, CNTNAP2, COL11A1, COL22A1, COQ10B, CREBBP, CYB561, DLC1, DMC1, FBXO33, FBXW5, FBXW7, FIGN, FMO2, FMR1, FNDC3B, FUBP3, FZD3, GRHL2, HIPK2, HIPK3, HIVEP3, HNRNPH3, HRK, HTR2C, IGF1R, IGF2BP2, IGF2BP3, IGFBP5, KCTD12, KDM6B, KHNYN, KIAA1755, LIMCH1, LMOD3, LRRTM3, MAFB, MANBA, MCM6, MEIS2, METTL8, MLEC, MMP19, MS4A4A, MYCL, NCBP2, NDUFB6, NFIB, NRIP1, NRK, NSUN7, NXF1, ONECUT2, OTUB2, PAPOLA, PAX8, PEG10, PHYHIP, PIK3R1, PIWIL2, PLXNA4, POLN, PPP1R14B, PPP2CA, PPP2R5B, PPP2R5E, PRKD1, PTEN, PTGFRN, QKI, RAB1A, RAB35, RASSF5, RBM12, RBM24, RC3H1, RDX, RGS6, RRP15, RUNX1T1, SALL1, SCIN, SDC1, SIRAL2, SLC12A6, SLC1A2, SLC2A1, SLC38A12, SLC39A14, SLC6A17, SMAP2, SMC1A, SMDT1, SMG1, SPRY3, SRSF3, STAM2, TBL1X, TET2, TNKS, TNRC6B, TPM4, UBE2D3, UBE2K, UPF1, VGLL3, WASF2, WDFY3, WDR7, WWC3, XYLT2, YAF2, ZBED4, ZBTB1, ZCCHC14, ZFHX4, ZFR, ZMAT2
Column: mmc1.xlsx-TargetScan-Unnamed_24
Caption: results of the all target genes according to of each miRNA are given in **Table S1**  Table S1SARS-CoV-2 miRNA targets according to miRDB, TargetScan and miRanda analysis

Genes (42): CCND2, CD44, CEBPD, CLCN5, CPEB3, ELL2, FOXK2, GATAD2B, GPT2, HNRNPA1, HPS4, IGF1R, KAT7, KLHL3, KMT2C, LIMCH1, LMO4, MECP2, MINAR1, NCOA3, NDST1, NUP98, PPP4R4, PRMT5, PURB, RAB39B, RAPGEF5, RHOU, RRAGC, SNX30, SUB1, SUMO1, SYT1, TCERG1, TENT4A, TFAP4, USP1, XPR1, YWHAE, ZBTB34, ZNF512, ZNF664
Column: mmc1.xlsx-TargetScan-Unnamed_25
Caption: results of the all target genes according to of each miRNA are given in **Table S1**  Table S1SARS-CoV-2 miRNA targets according to miRDB, TargetScan and miRanda analysis

Genes (417): ABL2, ACSL1, ACVR2A, ADCY9, ADRB2, AEBP2, AFF4, ALDH1A3, ANK2, ANK3, ANKRD11, ANKRD28, ANLN, ANTXR2, APC, APPL2, ARF4, ARHGAP35, ARHGAP6, ARHGEF12, ARHGEF2, ARID5B, ARK2N, ARL3, ARPC1A, ASH1L, ASPH, ATF7, ATG16L1, ATG9A, ATP2B1, ATRN, ATXN1, AVPI1, BAHCC1, BAZ1A, BCAT1, BMPR2, BNC2, BOD1, BRWD1, BTBD7, BTG2, C2CD2, C6orf62, CACUL1, CANX, CASK, CCDC120, CCDC198, CCDC6, CCDC88A, CCND1, CCNJ, CCNYL1, CD109, CDC14A, CDC27, CDC42EP3, CDC42EP4, CDC7, CDK19, CDKN1B, CDS1, CEP170, CFL2, CHD2, CHIC1, CIITA, CLIC4, CLTA, CLTC, CNN3, COL4A1, COPG1, CPEB2, CPEB4, CRTC1, CRTC3, CTLA4, CTNNB1, CTNND1, DAG1, DAPP1, DCAF12, DCBLD2, DDX6, DESI2, DGCR2, DNAAF9, DOCK7, DRAM1, DSTN, DSTYK, DVL1, DYNC1H1, DYNC1LI2, E2F7, ECT2, EDEM3, EEA1, EHF, EIF4A1, EIF5, ELF2, ELL, ENAH, ENTR1, ERC1, ERLIN1, ESRRA, ETV1, ETV6, EVI5, FAM177A1, FAM8A1, FAM91A1, FBXO11, FBXO25, FCHO2, FERRY3, FIZ1, FMR1, FNTB, FOSL1, FOXM1, FOXO3, FOXO4, FRS2, FUBP3, FUT9, FXR1, FYB1, FYCO1, GABPA, GALNT2, GARRE1, GCNT1, GET1, GFI1, GNG10, GNG12, GPR88, GRIA1, GSE1, H3-3B, HDLBP, HGS, HIC2, HIF1A, HNRNPK, HSBP1, IDH1, IFNGR2, IGDCC4, IGF1R, IGF2BP3, IL1A, IL33, INPP5A, IPO9, IQGAP1, IQGAP3, IRF1, IRF4, ITGA4, ITGA5, ITGB8, ITPK1, ITPKA, ITPKB, ITPRID2, JADE1, JADE3, KAT2B, KCTD12, KCTD3, KDM6A, KHDRBS2, KIAA1191, KIF3B, KLC2, KLF9, KMT2A, KPNA4, KRAS, LAMC1, LAPTM4A, LCOR, LIMK2, LPAR1, LPP, LRRC32, LRRC8A, MAGI1, MAML1, MAP3K11, MAP4K3, MAP4K4, MAPKBP1, MARCKS, MEDAG, MEX3C, MFSD2A, MGA, MGAT4A, MIDEAS, MINDY2, MLLT1, MRAS, MTCH1, MTF1, MTFR1, MTMR9, MYO10, MYO1C, NAB1, NCBP1, NCK2, NCKAP1, NECAP1, NFASC, NFAT5, NFIB, NFKBIE, NFKBIZ, NLGN3, NOVA1, NR3C2, NSF, NUDT21, NUFIP2, NXF1, OSBPL3, OTUD4, PABIR1, PACS2, PALM2AKAP2, PAM, PCDH17, PCNX3, PCYT1A, PDCD6IP, PDE4B, PDSS2, PDZD2, PFKM, PGRMC1, PHLDB1, PIK3C2A, PKN2, PLA2G4A, PLCL1, PLD2, PLEC, PLPP3, POLI, PPARD, PPIF, PPP2R5E, PRG4, PRLR, PRRC2B, PTPN13, PURB, RAB11FIP1, RAB14, RAB18, RAB2A, RAB40C, RABEP1, RAD23B, RAP1GAP2, RARG, RBFOX2, RBSN, RDX, RELCH, RELL1, RIC8B, RICTOR, RLIM, RNF111, RNF19A, RNF38, ROPN1, RPRD1A, RPS6KA3, RPS6KC1, RRAGA, RRAS2, RUFY2, RYBP, SAA4, SACK1D, SAMD4B, SBDS, SCUBE3, SEC23A, SEL1L, SGK3, SH2B3, SH3GL1, SH3GLB1, SIAH1, SIK2, SIPA1L2, SIRT1, SIX4, SIX5, SLA, SLC11A2, SLC17A4, SLC17A5, SLC23A2, SLC25A13, SLC25A25, SLC2A1, SLC35F1, SLC36A1, SLC39A10, SLC7A11, SLCO1A2, SMAD4, SMIM7, SMURF1, SNX13, SNX2, SNX24, SOCS5, SORT1, SOS1, SOX11, SP3, SPRED1, SPRED2, ST3GAL5, STX12, SUCO, SULT1C4, TAB2, TAOK1, TASOR2, TBL1XR1, TCF20, TCF4, TFRC, TGFBR1, TGIF2, THBD, THRB, TIGAR, TIMP3, TLCD1, TMEM115, TMEM181, TMEM200B, TMEM65, TMTC3, TNFAIP1, TNFRSF12A, TNFRSF1A, TNFSF4, TOM1L2, TP53INP1, TP53INP2, TRAM2, TRIB1, TRIM13, TRIM23, TRIM9, TRPC5, TRPS1, TSC1, TSC22D2, TSEN34, TXNDC17, UACA, UBE2K, UBE2W, UBP1, USP31, USP37, USP54, UTRN, UTY, VAMP3, VAMP7, VCL, VEZF1, VPS26A, WASL, WDR45B, WIPF2, XPO1, YES1, YTHDF3, YWHAE, YWHAG, ZCCHC14, ZDHHC9, ZFHX3, ZFPL1, ZFYVE16, ZFYVE9, ZMIZ2, ZMYM4, ZNF217, ZNF275, ZNF507, ZNF513, ZNF516, ZNF518A, ZNF532, ZNF644, ZNF687, ZNF831
Column: mmc1.xlsx-TargetScan-Unnamed_26
Caption: results of the all target genes according to of each miRNA are given in **Table S1**  Table S1SARS-CoV-2 miRNA targets according to miRDB, TargetScan and miRanda analysis

Genes (400): ABI1, ABI2, ACVR2B, ADCY6, ADRA2B, AFG2A, AGO1, AGTR1, AKT3, ALDH18A1, ALKBH1, ANK2, ANKRD13C, ANKRD49, ANKS1B, ANOS1, AP1S2, APC, ARC, ARID4A, ARL6IP1, ARRDC3, ASCL1, ASIC2, ATG4A, B3GLCT, BAZ2A, BCL11B, BCL2L2, BCL9L, BCORL1, BHLHE41, BRD10, BRINP3, CADM1, CALM1, CALN1, CBFB, CBLN3, CBX1, CCBE1, CCDC120, CCDC122, CCDC6, CCDC88A, CCND1, CCNF, CCNL2, CD164, CD47, CD53, CDCA4, CDH11, CDH4, CDK1, CDK14, CELSR1, CELSR2, CEP170, CERS6, CHMP2B, CIPC, CKAP4, CMPK2, CNTNAP2, COL4A3, COLQ, CPSF6, CREB5, CREBZF, CSNK1G1, CTBP1, CTSB, CYP26B1, DBT, DCAF12, DCUN1D1, DDX3X, DEK, DENND4B, DIAPH1, DIXDC1, DLG2, DMAC1, DMTF1, DNAJC6, DPYSL2, DSTN, DTD2, DYNLT1, DYRK2, EEA1, EFHD1, EI24, EIF2AK3, EIF5, ELL2, ENAH, EPHA7, EPM2AIP1, ESR1, ETV1, EYA4, F11R, FAABTP, FAM110B, FAM135B, FBXO21, FBXW2, FEM1C, FNBP4, FNDC3A, FNIP1, FNIP2, FOXN2, FZD8, GABBR2, GABRA1, GABRB3, GAL3ST3, GATA4, GDF5, GGNBP2, GIPC2, GLI3, GLYR1, GOLT1B, GPD2, GRIN3A, GXYLT1, H3-3A, HIGD1A, HIPK3, HLF, HMGXB4, HNRNPD, HNRNPR, HNRNPUL2, HOXB5, HOXB6, HOXC8, HP1BP3, HTR2C, ICE1, IGF1, IL10, IL1RAPL1, IL24, INPP5A, IPPK, IRAG1, IRF2BP2, IRS2, ITCH, ITGB8, JADE2, JARID2, KANSL1, KCNJ2, KCTD4, KDM6A, KDM7A, KHDRBS2, KLHL3, KPNA2, KPNA4, KRAS, KSR2, LDLR, LDLRAD4, LHFPL4, LHX6, LIMCH1, LIN28B, LNPK, LRATD2, LRP6, LRRC4, LRRC8A, LRRTM1, LSM12, LURAP1, MACROH2A1, MAF, MAP1B, MAP4K3, MBNL2, MCL1, MCU, MED1, MED13, MED14, MED22, MEIS1, MEST, MGAT3, MICU1, MIDN, MLLT6, MMD, MMGT1, MN1, MNX1, MPP3, MRTFB, MSL1, MSRB3, MTMR3, MTX3, MYCL, MYH10, MYLIP, MYO10, MYO18A, MYO6, N4BP2L2, NAA15, NAA40, NAP1L1, NAV1, NCALD, NCBP1, NEGR1, NF1, NFIB, NFX1, NIPAL3, NLGN2, NMT2, NOLC1, NR3C2, NR4A3, NRIP1, NUAK1, NUFIP2, NUS1, NXPH1, OMG, OPHN1, OTUD4, OTX2, PAFAH2, PAM, PAN2, PAN3, PANX1, PAXBP1, PCBD1, PCSK2, PDCD4, PDE7B, PDE9A, PFN2, PGGT1B, PHF21B, PIK3R1, PIN4, PIP5K1A, PIP5K1C, PLAG1, POFUT4, PPFIBP1, PPM1H, PPME1, PPP1R8, PPP4R3A, PRDM10, PRPF40A, PTAR1, PTPDC1, PTPN11, PTPRG, PURB, RAB14, RAB4B, RALGPS1, RANBP6, RANBP9, RAPGEFL1, RAPH1, RBM15B, RBM24, RBM33, RBMS1, RBPMS, REEP1, REPS2, REV3L, RFX7, RGMB, RGS7BP, RIMS1, RNF144A, RORB, RPS6KA4, RUNDC3A, RUNX3, S100PBP, SATB1, SCAMP1, SCD5, SCN2B, SCP2, SEMA3A, SFT2D2, SH3BGRL3, SH3BP5, SH3PXD2A, SHANK2, SHCBP1, SIPA1L3, SLAIN2, SLC30A4, SLC35A2, SLC41A1, SLC44A1, SLC5A3, SLC6A6, SLC7A11, SMARCD1, SNRK, SNX13, SNX2, SOCS3, SOX6, SP1, SP4, SPATA2, SRCIN1, SREK1, SRSF12, SS18L1, SSTR1, ST8SIA1, STAG2, STX12, STXBP1, SUMO2, SV2A, SYP, SYS1, SYT6, TACC1, TAF4, TBC1D25, TBX18, TCF12, TENT4A, TFAP2A, TLE4, TMEM131, TMEM170B, TMEM242, TMT1A, TOB1, TOMM5, TOX, TRAK1, TRAPPC8, TRIM33, TRPS1, TSPAN12, TTC33, TUBA1A, UBE2V2, UHRF2, UNC5A, UNK, USP47, USP48, USP9X, VASH2, VTI1A, WDCP, WDR26, WDR37, WDTC1, WNT5A, XIAP, XYLB, XYLT1, YTHDF3, YWHAG, YWHAZ, ZBTB1, ZBTB18, ZBTB44, ZC3H12C, ZC3H18, ZC3H4, ZFAND5, ZFYVE1, ZNF146, ZNF148, ZNF395, ZNF532, ZNRF1, ZNRF3, ZRANB2, ZSWIM5
Column: mmc1.xlsx-TargetScan-Unnamed_27
Caption: results of the all target genes according to of each miRNA are given in **Table S1**  Table S1SARS-CoV-2 miRNA targets according to miRDB, TargetScan and miRanda analysis

Genes (372): AAK1, ACSL6, ACTR2, ACVR1C, ACVR2B, ADAMTS18, ADM, AHR, AKAP9, AMOT, ANAPC16, ANKRD10, ANOS1, AP2B1, ARF6, ARHGEF11, ARL5A, ATG4B, ATP11B, ATP6V0A2, ATP6V1G1, ATRN, ATXN7L1, BACH2, BAZ2A, BCL11B, BEND2, BEND6, BHLHE41, BHMT, BMPR1B, BNC2, BRWD1, BTRC, BZW1, C11orf58, C15orf40, C1D, C2orf69, CACNG4, CALM1, CALU, CAMKK2, CAPZA2, CBL, CCDC186, CCDC88A, CCNL2, CD226, CDC42, CDH6, CDK12, CDK19, CDON, CEP135, CEP55, CGRRF1, CHRNA10, CILK1, CIPC, CLDN12, CNTN3, COL15A1, COL4A4, COMMD6, CORO1C, CREBZF, CRYBG3, CSMD3, CSNK1A1, CSNK1A1L, CTBP2, CTNNBIP1, CTNND1, CUL4A, CYB561D2, DAZ1, DAZ2, DAZL, DCAF10, DCAF5, DCLK1, DESI2, DLG2, DLGAP2, DMRTB1, DMTF1, DNAAF9, DNAJA2, DPP10, DSPP, DTX3L, EBF1, EBF3, ECPAS, EIF4G3, EIF5A2, ELAVL1, ELAVL2, ERP44, FAM120C, FAM241A, FBXO34, FEM1C, FOXK2, FRS2, FYTTD1, FZD7, GABBR2, GALNT1, GGPS1, GNB4, GORAB, GPR180, GSE1, GTF2H1, H3-3B, HAUS6, HBS1L, HELZ, HMGA2, HMGB1, HMGN2, HMGN4, HNRNPA3, HOXD9, HSDL2, IGFBP3, IL17B, IL2RA, INTS6, IPO9, IQGAP2, IRAK2, ISL1, ITGA2, JADE3, JAG1, KBTBD12, KCMF1, KCNH7, KCNJ10, KCNJ6, KCNMA1, KCTD10, KITLG, KLF12, KLHL11, KLHL24, KMT5A, KRAS, KSR2, LAMC1, LARP4, LASP1, LMO3, LNPK, LNX1, LRIG1, LRRC4, LYRM2, MACROD2, MAEA, MAF, MAL2, MAN1C1, MAP3K2, MAT2B, MATN3, MAX, MCFD2, MCMBP, MDFIC, MED13, MEX3A, MIB1, MICU3, MIP, MIPOL1, MLLT10, MLLT6, MMP13, MMP16, MOSPD2, MRFAP1, MRS2, MSL2, MTR, MYO10, MYT1, NAA15, NABP1, NAV3, NBEA, NCBP3, NDUFB6, NEUROD1, NEUROG1, NEXMIF, NF1, NFAT5, NFIB, NHS, NLGN1, NLGN3, NLGN4Y, NMT1, NPEPPS, NRIP1, NSD2, NSL1, NUP153, ONECUT2, OPALIN, PABPC4L, PAG1, PAK2, PAPPA2, PCDH15, PCDH19, PCGF5, PCNX4, PCSK1, PDCD4, PDE4A, PDE6A, PDPN, PDS5A, PEX26, PGAP1, PGR, PHACTR2, PHC3, PIGK, PISD, PKN2, PLA2G15, PNMA1, POU4F2, PPDPFL, PPP1CB, PPP1R13B, PPP1R16B, PPP3R1, PRDM12, PRKAB2, PRR12, PRRC2C, PTAR1, PTCH1, PTGER3, PTPN1, PTPN12, PUM1, PUM2, PURB, QSER1, RAB33B, RAB6B, RAD51B, RANBP6, RAVER2, RBM15, RBM33, REEP1, RFC5, RICTOR, RNASEH2B, RNF2, ROBO1, RPE, RPL27A, RSBN1, RTKN2, S1PR3, SAP18, SASH1, SATB1, SCN9A, SEMA3G, SERF2, SETD6, SH3PXD2A, SH3TC2, SHANK2, SHE, SLC30A6, SLC7A11, SLC9A8, SMAD2, SMAD4, SMAD5, SMG1, SMURF1, SNAP23, SNX27, SOX11, SPARC, SPRED1, SRSF12, ST8SIA2, STAT5B, STXBP5L, STYX, SYN2, SYT4, TANC2, TBP, TCF7L1, TEAD1, TET3, TEX12, TFAP2C, TFPI, THSD7B, TIAM1, TIMCC, TLE3, TMED10, TMEM168, TMEM215, TMEM245, TMEM255A, TMIGD1, TNRC6B, TOB1, TOMM20, TOPBP1, TOR1A, TPRG1, TRAM1, TRAPPC11, TRMT5, TSLP, TSPAN12, TTC33, TTC7A, TTN, USP31, USP6, UTP25, VAMP4, VBP1, VGLL4, WDR26, WDR7, WSCD1, WWC1, XIAP, YAF2, YAP1, YEATS2, YPEL2, YWHAQ, YY1, ZBED4, ZBTB10, ZBTB18, ZBTB38, ZEB2, ZFHX4, ZFX, ZNF148, ZNF182, ZNF280D, ZNF322, ZNF423, ZNF652, ZNF662, ZNF793, ZRANB1, ZXDB
Column: mmc1.xlsx-TargetScan-Unnamed_28
Caption: results of the all target genes according to of each miRNA are given in **Table S1**  Table S1SARS-CoV-2 miRNA targets according to miRDB, TargetScan and miRanda analysis

Genes (509): AADACL3, AAK1, ACBD3, ACOX1, ACTR2, ACTR8, ADA, ADAMTS5, ADCY1, ADGRL2, AHCYL2, ANKFY1, ANKH, ANKRD50, ANLN, ANTXR2, AP1G1, AP2B1, AP4E1, APC, APLF, AQP4, ARF6, ARHGAP28, ARHGEF7, ARID4A, ARMCX2, ASAP2, ATP6V0D1, ATRN, ATXN7L1, AZI2, B4GALT5, BAGE3, BAHD1, BCL11A, BCLAF1, BDP1, BLTP3A, BMPR2, BTRC, C16orf86, C21orf91, C22orf39, C6orf62, CANX, CAP1, CASR, CAV1, CBL, CCDC25, CCDC6, CCDC86, CCDC88A, CCKBR, CCNJL, CD80, CDC14A, CDH3, CDK5R1, CDKL2, CDKN1B, CELF2, CEP120, CEP135, CEP350, CEP41, CEP63, CEP68, CHCHD4, CHD9, CHRNA10, CILK1, CIPC, CLASP1, CLCN5, CLTC, CLXN, CNFN, CNPY2, CNTD1, COL10A1, COL12A1, COL15A1, COL1A2, COL4A4, COLEC12, CREBBP, CREBZF, CRISPLD1, CRTAP, CRTC3, CRYBG3, CSGALNACT2, CSNK1E, CSNK1G3, CSRNP2, CSTF2T, CUL4B, CUL5, CXCL10, CYTH1, CYTH3, DAZ1, DAZ2, DBF4, DBT, DCBLD2, DCLK1, DCX, DDX6, DHDDS, DLST, DNAJB14, DNAJB4, DNAJC16, DNAJC21, DNAJC27, DNM3, DPP9, DPY19L3, DTL, DUSP19, DYRK1A, DYRK2, EEF2K, EGLN3, EID1, EIF1, EIF2S1, EIF5A2, ELAPOR2, EMC4, EOGT, EPAS1, EPM2AIP1, ERCC4, ERMN, ERMP1, ETNK1, FAABTP, FAM20B, FAXC, FBXL17, FBXW7, FCRL4, FERRY3, FGD6, FGF7, FGL2, FLRT3, FNDC5, FOXJ3, FOXK2, FOXP1, FRAT1, FUT9, FXR1, FYCO1, FZD7, GALNT1, GALNT13, GALNT7, GATAD2B, GCLM, GCN1, GCNT2, GDF6, GFPT1, GID4, GIGYF2, GK5, GLCE, GLI3, GLYCTK, GNA12, GNA13, GNPNAT1, GPATCH4, GPR39, GPRASP2, GPT2, GREM1, GTF2H1, HAUS2, HAUS3, HAUS6, HECA, HELZ, HIPK2, HIRA, HLF, HMGA2, HMGN4, HNRNPC, HNRNPU, HOXA3, HOXB7, HSDL1, IARS2, IFT20, IGF1, IL13RA1, IL18R1, IL1B, IL20RB, INO80, IPCEF1, IPO5, IPO9, ISL1, ITPK1, JMY, KCNE4, KCTD12, KDM2A, KDM6B, KIAA0232, KITLG, KLF3, KLHDC8B, KMT2A, KMT2C, KMT5B, KRAS, KRT40, LAMA4, LBH, LDLRAD4, LHFPL3, LMNB2, LMO3, LNPK, LPP, LRIT3, LRP11, LRRC58, LRRTM2, LYRM2, LYSMD3, MAB21L3, MACIR, MACROD2, MAPK6, MARCHF10, MARS2, MBD6, MBTD1, MCFD2, MDGA2, MEAF6, MECP2, MED12L, MEOX2, METTL4, MFAP3L, MFAP4, MFF, MFN1, MGME1, MID1, MIMS2, MLLT6, MNT, MOSPD2, MOV10, MRAS, MREG, MRTFB, MS4A12, MSI2, MTF1, MTHFD1L, MXD1, MYO5A, MYT1L, NAA25, NABP1, NAV1, NAV3, NBEAL1, NDRG4, NEMP1, NEUROG2, NFKB1, NFX1, NIN, NIPA2, NMT1, NOD1, NPHP3, NPTX1, NPY2R, NR2C2, NR3C1, NRARP, NT5DC1, NUAK1, NUDT11, NUFIP2, OLA1, ONECUT2, OPHN1, ORC5, OSBPL11, OSGIN2, OTUD6B, OTX2, OXNAD1, PAG1, PARP15, PARVA, PATZ1, PDK1, PDK4, PEX26, PEX6, PGCKA1, PIGA, PIH1D2, PIK3AP1, PITX2, POLQ, POU2F1, POU2F2, POU4F1, PPP1R2, PPP2R5E, PPP3R1, PRKAA1, PRKAA2, PRKCA, PRPH2, PRRX1, PSMA2, PTEN, PTGER2, PTPRD, PYGB, QTRT2, RAB11FIP1, RABEP1, RALA, RALBP1, RANBP17, RANBP3L, RANBP6, RARB, RASSF6, RBM10, RBM45, RCE1, RELL1, RER1, REV3L, RFTN2, RFX7, RGS7BP, RICTOR, RIMBP2, RIMKLA, RIMS2, RMP64, RNF125, RNF141, RNF144B, RNF150, ROCK2, RP2, RPL27A, RRP15, RUNX1T1, SACM1L, SAMD12, SAMTOR, SAPCD1, SCAF11, SCAMP1, SELENOT, SELENOW, SEMA3E, SERBP1, SESTD1, SETD7, SFXN1, SGK3, SGTB, SH3BGRL2, SH3GLB1, SHROOM4, SHTN1, SIAH1, SIX4, SKAP2, SLAMF6, SLC12A1, SLC12A6, SLC19A3, SLC26A2, SLC38A1, SLC38A12, SLC39A10, SLC46A2, SLC5A3, SLC6A3, SLC9A2, SLF2, SLITRK3, SMG1, SNAP91, SORBS1, SOX11, SP3, SPOPL, SPTLC2, SRD5A2, SRP72, SRSF7, SS18, SS18L1, SSR1, STK38L, STX3, STXBP5L, SUN2, SYNC, SYT4, TAOK1, TBX3, TCEANC2, TCF7L1, TEAD1, TENT4B, TFAP2B, TFDP1, TFPI, TGFA, TGM2, THBD, THEMIS, THSD7B, TIMM8A, TIRAP, TLK2, TM2D2, TMED7, TMEM121B, TMEM196, TMEM54, TMEM68, TMEM97, TNKS2, TNRC6B, TOB1, TOMM20, TOMM70, TPK1, TRAFD1, TRAK1, TRAPPC8, TRIM2, TRIM22, TRIM67, TRPM6, TSC22D2, TSPAN14, TTC31, TTPAL, TULP4, TWF1, TYRP1, UBE2J1, UBE2K, UBE2Z, UBL3, UBR3, USP1, USP6NL, UST, VAMP2, VANGL1, VCPIP1, VGLL3, WDR41, WLS, WWC3, XRN1, YEATS4, YTHDF3, YWHAE, ZBTB18, ZBTB34, ZBTB44, ZC3H12C, ZC3H14, ZCCHC14, ZEB2, ZFAND3, ZFAND5, ZFHX3, ZFX, ZKSCAN1, ZNF136, ZNF217, ZNF236, ZNF280B, ZNF461, ZNRF3, ZWILCH
Column: mmc1.xlsx-TargetScan-Unnamed_29
Caption: results of the all target genes according to of each miRNA are given in **Table S1**  Table S1SARS-CoV-2 miRNA targets according to miRDB, TargetScan and miRanda analysis

Genes (685): AAK1, ABCC9, ABCG1, ABHD12, ABHD2, ABI3BP, ACBD7, ACOX1, ACSL3, ACTN4, ACVR1C, ACVR2B, ADAMTS5, ADD3, ADIPOQ, AFF4, AGL, AGO1, AIFM2, AKAP5, AMOTL1, ANKRD40, ANP32B, APBA2, APP, APPL1, ARFGEF3, ARHGAP35, ARHGEF11, ARHGEF12, ARHGEF2, ARID1A, ARID1B, ARID3A, ARK2C, ARK2N, ARL4C, ARL5A, ARPP19, ARRDC3, ASB8, ASH1L, ATCAY, ATP10D, ATP11B, ATP1B4, ATP2B2, ATP6V1A, ATXN7L1, ATXN7L2, B3GALNT1, B4GALT5, BACH2, BAHCC1, BAHD1, BCAT1, BCL11A, BCL11B, BCL2, BCL2L11, BCL7B, BCL9, BCLAF1, BICD2, BMPR2, BRD1, BTG2, C16orf82, C18orf54, C1QTNF7, C21orf91, C6orf89, CACNA1H, CAMK1D, CAMK2D, CAMTA1, CASZ1, CAV2, CAVIN2, CBL, CBLN2, CBX8, CCDC186, CCDC43, CCDC6, CCNL2, CCSAP, CCT5, CD109, CDC14B, CDR2, CELF6, CEP120, CEP170, CEP350, CEP44, CERK, CGNL1, CHML, CHST11, CHST12, CHUK, CIAO1, CILK1, CMIP, CNGB1, CNOT8, CNTN3, CNTNAP2, COA6, COG5, COL5A2, COLGALT2, CPD, CPEB2, CPEB4, CRAMP1, CREB3L1, CREB5, CREBBP, CREG1, CRTAP, CSDE1, CSTF2T, CTCF, CTDP1, CTDSPL, CUL1, CUL4B, CUL5, CXCL1, CXXC4, CYB5B, CYB5R4, CYLD, CYP26A1, CYYR1, DAZAP1, DCAF12L1, DCAF7, DCBLD2, DCLRE1B, DCP2, DDHD1, DDX42, DDX46, DDX5, DENND1A, DGAT2, DIAPH3, DIP2B, DIRAS2, DIRAS3, DLGAP2, DLL4, DNAJC16, DNER, DOLPP1, DPY19L1, DPYSL2, DPYSL3, DTD1, DTL, DUSP14, DYNLT3, DYRK1A, DZIP1, E2F3, EBF1, EBF2, EDNRA, EFCAB14, EFCAB5, EIF2S1, EIF4EBP2, ELAVL1, ELP1, EMC1, EMC8, EMSY, ENDOD1, ENPP4, ENTPD1, EPHA7, EPS8, EREG, ERICH1, ERMN, ESR1, ETF1, ETNK1, ETV6, EXOC5, EXTL2, EYA4, FAM114A2, FAM131A, FAM199X, FAM204A, FAM20B, FAM222B, FANCM, FAXDC2, FBXO11, FBXO30, FBXO4, FBXO9, FGF7, FGFRL1, FHIP2A, FIP1L1, FKBP1A, FLI1, FLRT3, FOXD3, FOXF2, FOXO3, FOXP1, FRMD4A, FRRS1, G6PC1, GCH1, GID4, GIGYF1, GIGYF2, GINS3, GNAZ, GNB1, GNB4, GNS, GOLM2, GOT1, GPATCH8, GPR155, GPR3, GPR85, GPRIN3, GRAMD4, GRIK3, GRM5, GTF2H1, GXYLT1, GYS1, H2AC21, H3-4, HAPSTR1, HAUS6, HDAC4, HDDC2, HIC2, HIF1A, HLCS, HMG20A, HNRNPA2B1, HNRNPH3, HNRNPR, HNRNPU, HOXA11, HPCAL4, HPGD, HRNR, HS3ST6, HS6ST2, HUS1, IFT80, IGF1, IGF1R, IGF2BP1, IL5, ILDR1, INHBB, INPP5A, INTS10, INTS6, IPO5, IQCK, IREB2, IRS1, ISM1, ITGA6, ITGAV, ITM2B, JCAD, JUN, KAT6A, KATNBL1, KBTBD3, KCNE3, KCNS2, KDM5B, KDM7A, KHDRBS2, KIAA1549L, KIF1A, KIFC3, KLHL12, KLHL18, KLHL42, KREMEN1, KRT39, KRTAP19-8, L2HGDH, LAMP2, LARP4, LBH, LCTL, LDLRAD2, LEPR, LHX1, LHX9, LIMK1, LIX1, LMO3, LPGAT1, LPIN1, LPP, LRCH2, LRP6, LRRC57, LUZP1, LY75, MAFK, MAML3, MAP2K4, MAP4K3, MAP4K4, MAP7D2, MAP9, MAPK1, MAPK1IP1L, MARCHF5, MBNL1, MBTD1, MCM8, MED1, MED14, MED21, MEF2C, MEIS2, MEST, MET, MEX3A, MEX3D, MGA, MGAT4A, MIS18BP1, MKLN1, MKRN3, MMAB, MMGT1, MMP2, MMS22L, MOB1A, MPHOSPH8, MPZ, MRGBP, MRPL1, MRPL22, MRTFB, MSRB3, MTDH, MTTP, MYCN, MYO5A, MYRIP, MYT1L, NAA11, NAB1, NABP1, NAP1L1, NARS1, NCOA3, NEBL, NEFM, NEGR1, NET1, NEXMIF, NF2, NFIB, NIPA1, NKTR, NKX3-1, NLGN4X, NLGN4Y, NOLC1, NOVA1, NPLOC4, NR2C2, NR2F2, NR3C2, NRIP1, NSD2, NVL, OAZ1, OBI1, ONECUT2, OSBPL8, OTUD4, OTUD7B, OTX1, OTX2, OXTR, P2RX1, PABIR1, PALMD, PBX1, PBX3, PCGF3, PCMTD1, PCNP, PDCD10, PDCD6IP, PDE5A, PDHA2, PDZD2, PEX12, PGR, PHACTR2, PHF13, PHKB, PHTF2, PIGH, PIMREG, PKD2, PKP2, PLAGL1, PLEKHA6, PLEKHG1, PLEKHG7, PLP1, PLS3, PLXNA1, PLXNA2, PMPCB, POLR3G, POPDC1, PPARGC1A, PPP1CB, PPP1R3B, PPP1R3C, PPP1R3D, PPP1R9A, PPP2CB, PPP3CA, PPP6C, PRDM13, PRELP, PREP, PRICKLE2, PRKAB2, PRND, PRP4K, PRPF18, PRR15L, PRSS23, PSMF1, PTCH1, PTF1A, PTGS2, PTP4A2, PTPRM, PTPRS, PURB, RAB27B, RAD23A, RALGAPB, RANBP2, RANBP3L, RAP2B, RAP2C, RAPGEF5, RBM17, RBM47, RBMXL2, RC3H1, RCOR3, RFESD, RGL1, RGS9BP, RHOBTB3, RIC8B, RIOK3, RMND5A, RNF169, RNF180, RNF207, RNF217, RNF41, ROCK2, ROR2, RORB, RPL27A, RTN3, RXRA, SAMD4B, SAMD5, SAMTOR, SBF2, SCAF11, SDC1, SDR42E1, SEMA3E, SEMA5A, SENP5, SETD7, SGK3, SGMS1, SH2D5, SH3GLB1, SHANK2, SHC3, SINHCAF, SLC12A2, SLC17A6, SLC17A8, SLC1A1, SLC22A15, SLC25A22, SLC25A35, SLC25A36, SLC26A2, SLC2A3, SLC2A4RG, SLC35B4, SLC35F1, SLC38A2, SLC5A3, SLC6A14, SLC6A6, SLC7A1, SLC7A2, SLC8A3, SLCO1A2, SMAD2, SMAD5, SMCR8, SMIM3, SNX27, SORBS2, SOX12, SOX8, SP3, SP6, SPART, SPG21, SPOCK2, SPRY1, SPRY3, SPTBN1, SRCAP, SRSF1, SRSF12, SRSF3, SS18L1, SSH2, SSTR1, SSX2IP, STAG2, STAT3, STAT4, STAU2, STK25, STK39, STRN3, STX16, STXBP4, STXBP5L, STYX, SUOX, SUPT7L, SYNPO2, TAF4B, TAFA4, TAL1, TANC2, TAOK3, TASP1, TBCCD1, TC2N, TCF12, TCF20, TCF4, TDG, TEAD1, TEK, TENM1, TENT4B, TERF1, TESMIN, TFAP4, TGFBR1, THAP9, TIMM17A, TLK2, TLR6, TMA7, TMEM106B, TMEM144, TMEM170B, TMEM209, TMEM230, TMEM245, TMEM39A, TMEM65, TMTC4, TMX1, TNFSF4, TNKS2, TNPO2, TNRC6B, TOB1, TOB2, TOMM5, TPST2, TRAF7, TRAK2, TRIM32, TRMT1L, TRRAP, TTC39A, TTC9, TXNDC17, U2SURP, UACA, UBE2D1, UBE2L3, UBE3C, UCK2, UNC5B, UNC79, UNC93A, UQCC1, UQCRB, USF3, USP24, USP31, USP47, USP48, USP53, USP9X, USP9Y, UST, VANGL2, VASP, VGLL3, VPS41, WDTC1, WNK1, WNT5B, WRN, WSB2, WWC3, XIAP, XPO1, XYLT1, YBX1, YIPF5, YOD1, YTHDC1, YTHDC2, YWHAE, YWHAZ, ZBTB20, ZBTB21, ZBTB38, ZBTB39, ZBTB40, ZBTB44, ZC3H6, ZC3H7B, ZDHHC2, ZEB2, ZFYVE16, ZIC1, ZMAT2, ZMIZ1, ZNF148, ZNF287, ZNF292, ZNF454, ZNF507, ZNF567, ZNF609, ZNF704, ZNF746
Column: mmc1.xlsx-TargetScan-Unnamed_30
Caption: results of the all target genes according to of each miRNA are given in **Table S1**  Table S1SARS-CoV-2 miRNA targets according to miRDB, TargetScan and miRanda analysis

Genes (250): ABHD2, ADAM17, ADAM19, ADAMTS5, ADAT2, ADRA2B, AFM, AGAP3, AGFG2, AGO2, AKIRIN1, ALKBH5, ANK2, ANKRD13C, ANKRD35, ANKRD52, APLP2, APPBP2, ARHGAP18, ARID2, ARK2C, ARL1, ARL4C, ARMC1, ARMC8, ARMCX6, ATG9A, ATP6V1A, ATP6V1C1, BAZ2A, BAZ2B, BNC2, BTG1, C1orf198, C1orf21, CAMK2D, CAMTA1, CBL, CCDC117, CD53, CDS1, CECR2, CHD5, CHIC2, CHRNA2, CLTC, CMTM4, CNP, COL5A1, CRMP1, CTNND1, CX3CL1, CYB5B, CYLD, DAZAP2, DCAF8, DCANP1, DDX52, DENND2D, DENND6A, DGKI, DIO2, DNAJB7, DNM3, DRP2, DSTYK, DUT, E2F7, EBF3, EHMT1, EPB41L1, ERBB4, ERG28, ERLIN2, EXTL3, FAM120A, FAM131B, FAM222B, FBXO21, FBXO33, FBXW7, FOXJ2, FOXK2, FOXO3, FRAS1, FRAT2, FYRD1, FZD3, GAB2, GATAD2B, GGA2, GIT1, GNAI3, GOLGA1, GOLGB1, GRB2, GRIN3A, GRK2, HBP1, HDAC4, HDDC3, HIF1AN, HIPK2, HS6ST2, HTR7, IGF1, IGFBP3, IKZF1, IL22RA1, INA, ITGA3, ITM2B, JMJD6, JUP, KCNC1, KCNMA1, KCNQ1, KCTD10, KCTD7, KIF1C, KLHL14, KPNA1, KPNA3, KPNA6, LANCL2, LGSN, LHFPL2, LPL, LRRC4, MAF, MAP3K20, MAP4K5, MAPK1, MAPRE2, MEAF6, MECP2, MEIOB, MGA, MKRN1, MON2, MORN4, NAP1L5, NDST1, NFAT5, NKX2-2, NLK, NOLC1, NONO, NRF1, NSG2, NUBPL, NUP153, NXN, OLA1, ONECUT2, OSBP, P4HA1, PABIR2, PAFAH1B1, PCDH19, PCGF5, PDGFRA, PDSS2, PIANP, PITPNA, PITPNB, PLEKHA1, PPP1CC, PPP1R13B, PPP3R1, PPP4R3B, PRKCB, PTPN9, QTMAN, RAB36, RAN, RAP1B, RCOR1, RFC1, RFX1, RGMA, RNF26, RNF44, ROBO2, RPAP2, SAR1A, SCAMP1, SCAMP5, SCN1A, SCN3A, SELENOI, SETDB1, SH3PXD2A, SHROOM3, SLC32A1, SLC6A17, SLTM, SMAP1, SMARCA2, SMG1, SMYD5, SOX11, SPRY1, SPRY3, SS18, ST8SIA2, STAG2, STK4, STRN3, STX17, STXBP5, SUSD6, SYN1, SYNGAP1, SYNGR1, TAL1, TALDO1, TANC2, TENT4A, TET3, TMEM121B, TMEM129, TMEM65, TMEM87A, TNFRSF21, TOMM70, TRIT1, TSN, TSPOAP1, TTPAL, TXLNG, UBE2G2, UBE2N, UBE2R2, UBFD1, USF3, USP31, USP4, USP9X, VAPA, WASF1, WDR26, XPO4, XYLT1, ZC3H12C, ZIC3, ZKSCAN2, ZNF292, ZNF346, ZXDC
Column: mmc1.xlsx-TargetScan-Unnamed_31
Caption: results of the all target genes according to of each miRNA are given in **Table S1**  Table S1SARS-CoV-2 miRNA targets according to miRDB, TargetScan and miRanda analysis

Paper: PMC7773562 (part 3 of 4)
